Paper: PMC5831030
Source: Rummagene, which extracts columns of genes from supplementary tables. Genes are given as human symbols even where the study used another organism, and not in the table's order.

Column: pone.0193026.s006.docx-0-Genes
Caption: analysis (1000 replicates) was performed to assess the relative robustness of the tree branches (**S1 Table**)  Estimates of evolutionary divergence among Canis lupus familiaris (A), Homo sapiens (B), Mus musculus (C) and Rattus norvegicus (D) sequences of POU5F1, NANOG, DAZL, DDX4 and DDPA3 genes. The upper diagonal shows nucleotide differences in relation to the number of bases compared. The lower diagonal shows % pairwise distances identity.(DOCX)  Click here for additional data file
Genes (5): DAZL, DDX4, DPPA3, NANOG, POU5F1
